Paper: PMC6951249
Source: Rummagene, which extracts columns of genes from supplementary tables. Genes are given as human symbols even where the study used another organism, and not in the table's order.

Column: v1.xml-Table_1-Gene
Genes (9): CNTN4 DCN DUSP1 PDLIM3 PLAUR SCEL SLC4A8 VMO1 WDR91
